Paper: PMC9197842
Gene lists read by software from the paper's tables and supplementary files (Rummagene). Names were converted to human gene symbols, whatever the organism studied; row order is not kept.

Column: 41421_2022_416_MOESM4_ESM.xlsx-Hematopoiesis-Unnamed_1
Caption: changes in RPS profiles for eight a priori representative candidate gene sets (Supplementary Data **S2**)  Supplementary data S2
Genes (716): BAD, LIF, ZNF16, ITGB1, GLRX5, SPN, TLR4, KLF2, SLC4A1, NR4A3, MEIS2, RUNX2, ZBTB16, EML1, CARTPT, CDKN2B, CIB1, WNT5A, HEATR9, WNT3A, CEBPB, IL20, CTR9, GPR171, KLF13, KITLG, HDAC5, CD86, CD4, SNRK, AGER, PDGFB, IL6, GPR183, STAT5B, PTBP3, DCSTAMP, SOX12, ZFP36L2, TWSG1, IFNB1, THEMIS, TMEM190, HIF1A, CD164, TPO, STK4, INHBA, SLC7A6OS, PTPRZ1, FAM20C, RHAG, STAT1, MELK, TNFSF8, NCOA6, ADAM17, TFRC, JUNB, CCR1, FANCA, IL23R, TYROBP, PPARGC1B, PIK3CD, LYL1, TNFSF11, HERC6, CASP3, TPD52, MEOX1, ATP5IF1, AGPAT5, CD83, PGLYRP2, BATF2, PIK3R1, FNIP1, RTKN2, RUNX1, SEMA4A, FBXW7, SMAD7, ZBTB24, MFNG, PURB, PLEK, FLT3, DLL4, POU1F1, CHD7, SLAMF8, SBNO2, CTNNBIP1, PTPN22, EIF6, KDR, VCAM1, GPR68, RBM47, LRRK1, IL25, LOX, RPL22, BPGM, ITK, PABPC4, JMJD6, GATA3, RIPK3, CD3D, TBX21, FGL2, IRF7, FGFR2, SSBP3, KRT75, ZAP70, SOX4, SRC, SOX6, PGLYRP1, FARP2, CARD11, MOV10, DCLRE1C, TRPM2, SIRT1, CDK6, IL7R, FCRL3, BCL11B, CD1D, UFL1, SCIN, ANGPT1, ROGDI, ITGA4, KLF4, FZD7, LIG4, SH3PXD2A, CD109, PIP4K2A, RRS1, SART1, PRMT6, TCF7, CBFB, ERCC2, CSF3, LOXL3, IFNA1, PTPN6, OCSTAMP, PLCG2, PRKCB, THRA, IL27, BLNK, LBR, TIRAP, PRRC2C, FAXDC2, HOXA7, CD79B, HLX, RARG, ZFP36L1, METTL3, RUNX3, MEF2C, POU4F1, LYN, FSHB, POU4F2, FLVCR1, UBASH3B, PLA2G2D, KAT2B, IL21, SP3, CDKN1C, NLRP3, PRKCA, RORC, GP1BA, RELB, SHH, VSIR, MYC, IRF4, IL2RA, POU2F2, BRCA2, NKX2-3, P4HTM, FSTL3, CD8A, RPS14, SYVN1, PICALM, HOXB3, ACIN1, TTC7A, C1QC, TCTA, IL36R, THBS1, BTN2A2, TNFRSF13B, SRP54, RAG2, FOXJ1, PRKCZ, TRIB1, CMTM7, KMT2A, LDB1, RB1, MYH9, CD28, MR1, MTURN, MMP9, CCR9, NDFIP1, FOXO3, ARMC6, DTX1, JAGN1, DNASE2, MAEA, PSMB11, SART3, IL31RA, TESPA1, FBN1, CD3E, ADD2, FOS, DYRK3, AXL, ARID4A, CD27, TNFRSF11A, HDAC9, TGFB1, ZFPM1, RARA, MECOM, CTC1, BATF3, IL12RB1, CNOT4, NRROS, IL4, CLEC5A, KMT2C, ZMIZ1, STK11, ANLN, SP7, CYLD, ANXA2, IL18, SMPD3, PRDX2, CEBPG, DMTN, ADGRG3, PGLYRP3, TMEM98, SLAMF6, DLL1, CEBPA, GLI3, SPTA1, FOXN1, GLI2, ACP6, AZI2, PTGER4, SOX13, TREM2, CSF1, IL11, TNRC6C, ZFAT, PTK2B, RSAD2, MSH2, CD79A, THPO, ADD1, CDK13, IFNK, POLM, GNAS, KLF6, IL15, GPR137B, TGFB2, PARP1, JAK3, WASF2, JAK2, CAMK4, HLA-DOA, LAG3, KAT6A, GAB2, PDGFRA, ALAS1, SH3RF1, WNT10B, ERBB2, ETS1, ZNF683, LRRC17, STK3, DPY30, HAX1, RIPK2, LEF1, SPINK5, MS4A1, CDK5RAP3, NFE2, ROR2, SETD1A, ARNT, SOCS1, KLF1, FLT3LG, CSF1R, IL17D, SLC25A38, CDC73, CLEC1B, LEP, KIT, ABI1, GABPA, SPI1, NHEJ1, PCID2, APP, XBP1, EGR3, TGFBR3, TCIRG1, RBPJ, CD19, ACVR1B, NCAPH2, RNF41, FCER1G, PGM3, FLI1, SMAD5, TLR2, RIPK1, IL23A, TAL1, TRAF6, SOS1, FZD9, CASP8, CR2, TIPARP, JAM3, ZNF385A, RC3H1, RC3H2, PTPN2, BAX, SIPA1L3, OSCAR, PTPRC, PBX1, SLC9B2, CD80, FBXO7, IL18R1, TENT2, TEK, AICDA, ZC3H8, RHOA, RAB7B, TRIM10, ESRRA, MED1, PRDM1, EGR1, JAG1, SFRP1, ATF4, CCR7, HIPK2, WDR5, DACT2, WNT1, MPIG6B, VNN1, SMAP1, SFXN1, CD3G, CD81, GPS2, TMOD3, ADGRF5, TGFBR2, STAT6, KLF10, MYB, NKX2-5, RORA, WDR1, FZD8, TNFSF9, INHA, PPP3CB, SENP1, SRF, SNX10, OSTM1, CDC42, ITFG2, EPAS1, MFAP5, SIN3A, YJEFN3, CLDN18, IL17A, TOX, EPHA2, IL34, XRCC5, DUSP10, LRRC8A, TREX1, DOCK10, ATG5, PNP, ACTN1, PRDX3, TNFSF4, MYO1E, CCL19, MERTK, BCL6, LYAR, POPDC1, EPB42, PAFAH1B1, FST, NFKBIZ, GPR137, PAF1, CCDC134, IHH, EPO, ID2, ADAR, PCK1, IKZF1, TSPAN2, ETV6, THOC5, IL10, L3MBTL3, TCF3, NFATC2, HMGB2, CBFA2T3, ARIH2, NFKBID, ERCC1, EEF2, ISG15, PTPRJ, MDK, NOTCH4, IFNE, CA2, IRF1, MALT1, KMT2B, PSAP, TESC, POU2AF1, SLC46A2, FLT1, PML, MIMS2, FADD, KAT8, MITF, ASH2L, HBZ, BRD1, PYGO1, CEBPD, PIAS3, CD74, TSPO2, EVI2B, HDAC4, KCNAB2, BATF, HDAC1, B2M, TMEM176A, YTHDF2, DROSHA, ADA, ESCO2, IL5, PSEN1, TNFRSF18, SERPINB12, SH2B3, TF, MEIS1, SOCS5, ZEB1, LGALS3, SYK, IFNG, MAFB, GPR55, TOB2, ATM, IL2, ACE, WNT2B, TMEM176B, FLT4, LGALS1, LY6D, PLA2G3, MLF1, MTOR, RRAS, LY9, PTPRK, LEO1, ABL1, CASP9, CIAO3, MIXL1, NME2, VEGFA, KIRREL3, PRTN3, CRTAM, CREBBP, CCR6, PATZ1, PPP2R3C, HHEX, TMEM131L, TNRC6B, NF1, PDE1B, PRKCQ, GPR18, HIPK1, PIK3R6, CEBPE, ZBTB46, TOP2A, EP300, IL6R, NOTCH2, ARL11, RHEX, PITHD1, CLPTM1, NCKAP1L, PLA2G10, PMF1, INPP5D, ZC3H12A, PPARG, AHSP, TET2, ZNF784, RHOH, LTF, DHTKD1, SGPL1, F2RL1, BCR, EOMES, LEPR, PRMT1, NTRK1, APCS, IL7, WDR7, PRELID1, HOXA5, CD34, STON2, CTLA4, AGO3, ZBTB7B, PRXL2A, IRF8, NFAM1, GFI1, CD101, AP3D1, MKNK2, IRF2BP2, TMEM64, IL12A, MMP14, RASGRP4, TYRO3, LTBR, RLIG1, CSF2, VAV1, HOXB7, CDH17, CUL4A, ONECUT1, BMP4, ASXL1, UBA5, CTSL, IL4R, MAPK11, XRCC6, DOCK2, CREB1, ZBTB7A, DCAF1, SBDS, SATB1, LMBR1L, ITPKB, KDELR1, CTNNB1, KAT2A, IL12B, STAT3, SKIC8, RABL3, EFNA2, CIAPIN1, NME1, AIRE, HSPA9, IREB2, ADAM8, HCLS1, PREX1, DNAJA3, PKNOX1, PTPN11, LFNG, HMGB1, MFHAS1, NFE2L1, ITGA2B, HOXB4, GAS6, PAX1, SOD2, RBFOX2, ADIPOQ, PRKDC, SFRP2, CD2, ZBTB1, GATA2, ANXA1, NBEAL2, RASSF2, TLR3, TP53, RAG1, ETV2, LCK, IKZF3, CCR2, ANKRD54, HOXB8, PLCL2, RBM15, RBBP5, FANCD2, MAPK14, DNAJB9, TMEM178A, MYL9, BAK1, SOD1, HOXA9, HYAL2, FOXP1, MLLT3, BLK, CCN4, CLCF1, CYP26B1, FZD5, KAT7, FES, ACVR2A, CSF3R

Column: 41421_2022_416_MOESM4_ESM.xlsx-Amino_acid_metabolism-Unnamed_1
Caption: changes in RPS profiles for eight a priori representative candidate gene sets (Supplementary Data **S2**)  Supplementary data S2
Genes (306): HMGCLL1, FAH, AHCY, PSMA4, ACMSD, ASL, KYAT3, PSMD7, DCT, PSMD4, AGXT2, PSPH, CARS1, CPS1, DARS1, SARS2, AARS2, AADAT, GCLM, RARS1, GADL1, ENOSF1, PTS, PEPD, PLOD3, CSAD, MTHFD2L, SMS, PSMA7, GNMT, SEPSECS, DPYD, PAH, YARS1, PSMD11, MTHFR, SERINC3, FPGS, SDSL, FOLH1, SLC25A21, MPST, ASNSD1, OAT, ABAT, PSMB7, PSMA8, CRYM, OAZ1, NR1H4, QRSL1, WARS2, KARS1, ARG1, ENOPH1, HARS2, IARS2, IDO1, SHMT2, HAL, RIDA, BHMT2, ATF4, MCCC1, PRODH2, PSMC6, CDO1, PM20D1, CARNS1, TYR, ALDH6A1, ASPNAT, HGD, MAT1A, PPA1, OAZ3, WARS1, ALDH7A1, PHGDH, GLS2, MRI1, NOX4, PEMT, PSMA2, ODC1, PSMB2, OAZ2, PSMB6, SRR, HACL2, OGDH, CARNMT1, PPAT, GATB, HIBCH, SLC39A8, GOT1, DALRD3, PSMA6, GSS, NOS2, AASDH, PSMD12, CTH, ASS1, AMT, ADSS2, BCAT1, AIMP1, PSMD13, FN3K, DLST, ALDH18A1, UROC1, PSME1, CTPS1, PSMD6, DIO1, HAAO, BPHL, MTHFS, PSMD3, EEF1E1, HNMT, AIMP2, SCLY, AZIN2, GFPT2, AMDHD1, PARK7, PSMD5, NQO1, NOS1, DDC, GOT2, AGMAT, PSMB9, GCLC, PYCR2, PSME3, IDO2, ALDH4A1, GPT2, NOXRED1, MTR, LARS2, EPRS1, PSMC2, ALDH8A1, APIP, PSMD8, PSMB10, PSMC5, HOGA1, BLMH, THAP4, IYD, PSMA3, GOT1L1, DAO, LGSN, AASDHPPT, HIBADH, GATC, PSMB1, TARS2, SARS1, NAALAD2, GCDH, GSTZ1, HARS1, SLC7A11, THNSL2, PSMD9, PLOD2, PSMD1, ACY1, CAD, ADHFE1, PSAT1, ARG2, PSMB4, MTRR, ACAT1, MTHFD1, PSMB11, GLS, MARS2, SEPHS1, TH, PSME2, MCCC2, SHMT1, RARS2, PSMC3, DARS2, BAAT, PPA2, AGXT, AZIN1, PSMA5, PSME4, PSMC4, EARS2, AFMID, NIT2, IVD, AASS, ATCAY, TAT, PSMB3, PARS2, DLD, GAD1, SLC7A7, DDO, AARS1, ADI1, CBS, ASNS, PIPOX, ASRGL1, PHYKPL, GMPS, GARS1, IARS1, YARS2, GLUD2, ACCS, MARS1, VARS1, PSMC1, UPB1, FARSB, SDS, PYCR1, GLUD1, DDAH1, TDO2, HDC, HNF4A, BCAT2, HMGCL, RIMKLB, DDAH2, HPD, GGT5, GLDC, FARSA, GPT, VARS2, INS, PRODH, HYKK, PSMD14, PCBD1, NAGS, DPYS, AUH, MTAP, ATP2B4, CLN3, GAD2, FARS2, GCAT, ACADSB, PYCR3, SERINC5, NARS2, CARS2, ASPA, PSMD2, KMO, KYAT1, PSMF1, IL4I1, COMT, GART, GGT1, TST, GCSH, KYNU, QDPR, QARS1, CTNS, ALDH5A1, SIRT4, RIMKLA, MMUT, GFPT1, BHMT, DPEP1, MSRA, NOS3, SLC1A3, GLUL, ART4, LARS1, SARDH, PFAS, BCKDK, TARS1, AARSD1, SLC25A12, NARS1, PSMB8

Column: 41421_2022_416_MOESM4_ESM.xlsx-Fatty_acid_metabolism-Unnamed_1
Caption: changes in RPS profiles for eight a priori representative candidate gene sets (Supplementary Data **S2**)  Supplementary data S2
Genes (730): ALDH3A2, SCP2D1, QKI, SGMS2, EDN2, LPIN3, CPNE1, PEX6, RAB14, DGKH, SERINC1, FDXR, DPM2, NR1H3, FGF2, FGFR4, APOA1, FHL2, GGPS1, PIK3R2, NR5A1, HDHD5, PNPLA8, CYP19A1, ALPI, CH25H, IMPA1, PGAP3, PLPP1, PCYT2, ERLIN2, FBXW7, THNSL2, SIRT3, HTR2B, SPHK1, P2RX1, OSBPL7, HSD17B1, CYP4A22, PRKAA1, ACSL1, TNFRSF21, ACSBG2, ABCA1, HSD11B1, PGS1, PIGG, NUS1, CYP3A4, CNR1, FA2H, PRKAG3, PLCE1, AMACR, PLA2G4F, CACNA1H, RPE65, GFI1, PIK3C2A, PISD, ST8SIA4, PLA2G10, MTMR9, ABCB4, ABCD2, PLA2G1B, DGKZ, AGPAT4, PRKD1, MTMR7, DGKQ, CPT1C, GPX4, CYP11B1, PTDSS2, RAB4A, PLAAT3, ELOVL6, GPAT3, TBXAS1, CYP21A2, LPCAT2, CREBL2, MTMR3, LTC4S, CPNE3, CSNK2A1, SBF1, PIK3CD, PIGP, UGCG, ADM, LPCAT3, ETNK2, PLA2G5, ELOVL1, ACAA1, PITPNM1, FADS3, FGF1, CYB5R3, PIBF1, ST6GALNAC6, SCCPDH, COQ2, PLPP3, CERS6, TREX1, CSNK2A2, NR1H4, LPIN2, BMP2, DGKA, ACBD3, CERS3, A3GALT2, INPP5J, ALDH8A1, CDK4, ACADSB, PIGF, NR1H2, PDK4, CYP27A1, REST, ORMDL2, AGPAT1, PIK3R6, EDN1, INPP4A, PTPN13, FABP5, ACAT1, INS, SYNJ1, EHD3, ACSS2, PIGX, GPAT4, ACAT2, CPT1B, PECR, DHH, ACOXL, PLEKHA2, DOLK, HSD17B8, DDHD2, SMPD4, GBA1, CLN8, CSNK1G2, NPAS2, HSD17B12, AGT, TECR, TXNRD1, PEMT, GLIPR1, MSMO1, MVK, SLC44A2, PTGS1, MED1, ST8SIA6, KPNB1, B4GALT6, STARD7, TM7SF2, SOD1, GPER1, MLXIPL, GRHL1, CGA, PCK1, ACER1, DHRS11, CPT2, KDSR, PTPMT1, CDS2, RAN, HSD17B6, CRLS1, DGKG, NOTCH4, DGAT1, LCAT, PEX7, HADH, ACACA, AKR1B1, DKK3, PPARGC1A, FDX1, CYP17A1, CYP1A2, ACSL3, SPTLC3, PEX1, CCDC3, PLA2G12A, NFKB1, TNFRSF1A, ABHD2, MOGAT1, LTA4H, CYP8B1, SH3YL1, RGL1, NR1D1, B3GNT5, PEX13, OSBP, PCTP, ECHDC1, ETFA, DDX20, CLN3, ABHD5, RBP1, SF1, PITPNM2, PLA2G3, EHHADH, ST3GAL2, MTMR14, ACSS1, IRS2, PIK3CB, A4GALT, PMVK, ABCG1, APOA2, TSPOAP1, B4GALT5, ST3GAL4, ACADVL, SGPP2, PLA2G6, SGPP1, PITPNM3, MYO5A, SREBF1, CERS1, PRKD3, INSIG1, PIGM, PNPLA2, C3, FIG4, ACSM2A, PI4K2B, HACD4, CREB1, CSNK2B, ELOVL4, AVP, PLD6, HSD17B4, SPTSSB, SIK1, PRLR, ANGPTL4, GSTM2, CEPT1, CYB5R1, FAXDC2, HADHB, ACSM3, ACOX1, FGF19, PTGES3, B4GALNT1, ACP6, PRKAB2, PTGES2, PI4KB, HSD17B3, BRCA1, TXNIP, APOC3, FSHB, G0S2, PIGB, CPT1A, HACD3, PLA2G4D, SLC44A5, SESN2, PRKAG1, FABP1, SLC45A3, GBGT1, PIGS, CYP51A1, HSD17B7, PLA2G4B, LPGAT1, HADHA, PIP5K1A, DGKB, PIGV, HACD2, HACD1, AGPAT3, PIK3CG, CNEP1R1, SRD5A2, PGAP1, STAR, IFNG, CERS4, CLCN2, PIK3R1, AGPS, CYP2C9, CAPN2, SYNJ2, IRS1, SNAI2, ETFDH, APOC2, MLYCD, TECRL, POT1, LPL, B3GALT2, HSD3B2, PGAP4, ELOVL2, UCP2, PLIN2, SLC25A17, GAL3ST1, TPTE2, RDH8, MVD, ACER2, ST6GALNAC3, HSD17B13, ISYNA1, EPHX2, INPP4B, NDUFAB1, PIP4K2B, APOE, WDTC1, ACADS, HEXB, ACOX2, SREBF2, ALOX15B, ZBTB20, ST8SIA3, SRD5A3, IDI1, ELOVL3, ECI1, PDSS2, PPM1L, RUFY1, ACADL, SLC27A5, SDR42E1, RACK1, ACOT8, NPC1L1, DPM1, ACSM4, PRKAG2, OSBPL6, ADIPOQ, ACSF3, ECI2, VAC14, PCK2, TIAM2, TNF, LPCAT4, SCD5, FITM2, ALDH1A3, ACSL5, LBR, SEC14L2, OSBPL1A, IDH1, OLAH, CYP7B1, ABHD4, SCP2, PIGC, ASXL3, PIGK, SERINC5, ALOXE3, TLCD3B, CDS1, ST6GALNAC4, INSIG2, POR, SC5D, SCARB1, CRH, CHP1, HSD17B14, LPIN1, HPGD, DPM3, ENPP7, ST8SIA5, CHKA, LIPC, PIP4K2C, KAT5, GCDH, PIGZ, ELOVL7, GPAA1, SIRT1, NFYA, SRD5A1, AGMO, MPPE1, LIPI, DKKL1, PEX11A, PIGL, PDGFB, GPD1, ARV1, SIRT4, PYURF, SACM1L, PIP4K2A, AJUBA, HMGCS1, TAMM41, PTGIS, ACAA2, CBR4, PIK3CA, SELENOI, PEX2, CERT1, MTOR, SERINC4, ALAS1, IGFBP7, CHPT1, ASAH2, CRAT, LIPH, BDH2, DGKE, H6PD, SPTSSA, PIGW, NFYB, PLPP2, MTMR2, PIGU, PTGS2, SLC44A3, STARD4, AKT2, PNPLA3, CTDNEP1, PIGO, HSD17B2, ABCB11, XBP1, DAGLB, PLEKHA8, DBI, PIP5K1C, CYP27B1, B4GALT3, PI4KA, ACOX3, SDR42E2, ME1, STARD3, LHB, ORMDL3, ST6GALNAC5, CPNE6, ACLY, TSPO, CD36, PTDSS1, LPCAT1, DDHD1, EIF6, PTGES, OXSM, ETFB, ABHD1, HTR2A, ACAD11, GPAT2, CWH43, SLC27A2, AUH, ST3GAL1, SORBS1, MTMR12, INPP5K, MCAT, MIF, SPHK2, ETNPPL, PLA2G2F, PRPF19, CYP4F22, ACOT4, PLCG2, CYP7A1, TRIB3, DHRS9, ALDH3B2, ATP1A1, CRPPA, OSBPL2, PLA2G2D, MBOAT2, ALDH1A2, PLA2G4A, ELOVL5, CYP46A1, PIGQ, HMGCS2, CD74, PEX5, STARD3NL, DEGS2, ADIPOR2, GAL3ST3, MALRD1, SAMD8, FADS2, LONP2, BCO1, B3GALT4, SERPINA12, HPGDS, LDLR, CCN1, PLSCR3, PLD2, FDPS, ALOX15, ANKRD1, FITM1, PBX1, ECHDC2, DECR1, SPTLC2, SLC25A20, PLIN5, AGK, INPP5D, SP1, FADD, APOB, PGAP2, PLD1, PIGH, PRKCD, DPAGT1, ST3GAL5, GIP, DGKD, SERAC1, ABCD3, ANXA1, SULT2A1, ALDH3B1, PLSCR1, PHOSPHO1, CROT, DEGS1, MGLL, MTMR6, PRXL2B, SNAI1, SMPD1, SQLE, GNPAT, ST8SIA2, OSBPL3, CYP2R1, NFYC, SGPL1, PEX14, NSMAF, PIKFYVE, AVPR1A, SMPD3, SGMS1, BMP5, RDH10, ATM, PIK3C2G, INPP5F, PIP5K1B, DECR2, FAR1, AVIL, FADS6, PDSS1, CYP2E1, PIGY, HSD11B2, PLPP6, TMEM38B, ABHD8, TYSND1, AGPAT5, INPPL1, PPARD, VAPA, EGR1, PIK3R4, AKR1D1, MOGAT2, GPLD1, HMGCR, HSD3B7, DHCR24, DHCR7, ACOT7, RAB5A, PIK3C2B, PIGN, ST8SIA1, PROX1, PIK3C3, FABP3, PEX10, ACHE, CBR1, SPTLC1, ORMDL1, PLEKHA3, ECHS1, PLA2G2E, SLC44A4, APOA4, LIAS, CFTR, PLEKHA4, TWIST1, ASAH1, ACSL6, CYP2D6, ECH1, RAB38, OSBPL9, PRKAB1, ETNK1, CPNE7, ACADM, LCLAT1, ANG, BMP6, PEX12, UGT8, CERKL, CYP11A1, ACSBG1, ALOX12B, LEP, PLA2G2A, HACL1, SCD, APOA5, FADS1, MBOAT1, CYP39A1, CHAT, MTMR4, GPD1L, SMPD2, ACSM5, ALOX5, CEACAM1, SCAP, PRKAA2, GAL3ST4, GPAM, DHDDS, MBTPS1, FASN, CERS2, VAPB, PIK3R5, ABHD6, PDGFA, ERG28, STARD10, CYP1A1, CDIPT, MFSD2A, ADGRF5, ACACB, PLEKHA1, ACER3, ARF3, DOLPP1, PPARA, PIGT, PCYT1A, LIPG, IVD, ACAD10, SLC44A1, PRKD2, CHKB, HIBCH, FDFT1, SLC27A1, MBOAT7, BAAT, ABHD3, ETF1, PAM, B3GALT1

Column: 41421_2022_416_MOESM4_ESM.xlsx-Glucose_metabolsim-Unnamed_1
Caption: changes in RPS profiles for eight a priori representative candidate gene sets (Supplementary Data **S2**)  Supplementary data S2
Genes (96): G6PC2, ERFE, PFKM, SERPINA12, SLC39A14, MAEA, FAM3C, GAPDHS, ALDOA, ENO3, SELENOS, INS, GCK, FOXK1, SIRT7, NLN, SIRT1, HK3, EP300, SLC37A4, PTPN2, PKLR, WDR5, GOT1, CRTC2, ARPP19, SLC25A13, MST1, PFKP, DDB1, G6PC1, PER2, RANBP2, PGAM1, LEP, PC, ALDOC, DGKQ, SLC35B4, PGP, G6PC3, GCG, FBP2, PPARA, ALDOB, SLC25A11, GPD2, ENO1, PGM2L1, FOXK2, GPI, RBP4, HK2, GNMT, SLC25A12, SLC25A1, ADPGK, MDH2, FOXO1, PPARGC1A, SIK1, MDH1, HK1, LEPR, KAT2B, PGM1, BPGM, TPI1, C1QTNF12, SDHAF3, PCK1, CRY1, GPD1, GPT, ADIPOQ, ENO2, PGAM2, SESN2, CLK2, PFKL, MTCL2, ATF4, PPP4R3B, GOT2, PCK2, ATF3, USP7, PGK2, FBP1, PDK2, SLC25A10, SDS, KAT2A, PKM, GAPDH, C1QTNF3

Column: 41421_2022_416_MOESM4_ESM.xlsx-Tricarboxylic_acid_cycle-Unnamed_1
Caption: changes in RPS profiles for eight a priori representative candidate gene sets (Supplementary Data **S2**)  Supplementary data S2
Genes (37): PDHA2, SUCLG1, BCKDHB, NNT, OGDHL, RAC2, MDH1, SDHAF2, DLD, FAHD1, OGDH, IDH2, RPS14, ME3, SDHC, ME2, CS, IDH1, DHTKD1, FH, DLAT, IREB2, SUCLG2, DLST, PDHA1, IDH3A, ACO1, SDHA, MDH1B, IDH3B, SDHB, PDHB, ACO2, ITGA4, MDH2, SUCLA2, SDHD

Column: 41421_2022_416_MOESM4_ESM.xlsx-Bile_acid_metabolism-Unnamed_1
Caption: changes in RPS profiles for eight a priori representative candidate gene sets (Supplementary Data **S2**)  Supplementary data S2
Genes (25): HSD17B4, AKR1D1, CYP8B1, CYP7A1, HSD3B7, SLC51A, SLC47A1, ABCC4, ABCB11, AMACR, BAAT, ABCC3, CYP46A1, SLC51B, ABCG2, ACOX2, ABCC2, CYP27A1, ABCG5, SLC27A5, CYP7B1, ABCG8, ABCC6, ABCD3, CYP39A1

Column: 41421_2022_416_MOESM4_ESM.xlsx-Drug_metabolism-Unnamed_1
Caption: changes in RPS profiles for eight a priori representative candidate gene sets (Supplementary Data **S2**)  Supplementary data S2
Genes (115): FMO5, CYP2W1, TPMT, BAAT, CYP17A1, CYP1B1, CYP46A1, ALDH3A2, CYP4F3, MAT2B, ALDH3B2, CYP11A1, ALDH7A1, LOC102724197, SULT4A1, GSTM4, MAT2A, ALDH1L1, POR, FMO1, CEL, ADH4, ALDH5A1, FMO2, CYP8B1, ALDH8A1, CYP27A1, CYP2J2, PON2, CYP27B1, AKR1A1, CYP51A1, MGST2, DPYD, ALDH6A1, CES5A, UGT3A2, KYAT3, AS3MT, ALDH1L2, EPHX2, XDH, CYP3A5, CYP4F2, ALDH9A1, PAPSS1, PON3, ALDH1A1, ALDH16A1, CYP1A1, CYP19A1, CYP2A13, MGST1, ALDH18A1, GSTK1, CYP1A2, SULT2A1, CYP4X1, GSTZ1, ADH1A, CES2, CYP2E1, EPHX1, ALDH4A1, ALDH1A2, EPHX3, MAT1A, CYP26A1, CYP26B1, SULT1C2, UGDH, GSTM3, FMO4, MGST3, CYP26C1, KYAT1, AKR1D1, CYP2R1, ADH5, ALDH3A1, UGP2, GCLC, EPHX4, NAT8, GCLM, CYP4B1, ALDH1B1, CYP2U1, CYP4F8, CYP2S1, CYP2F1, AOX1, ALDH1A3, CES4A, SULT1A1, CES3, PON1, COMT, CYP7A1, CYP4F22, NQO2, UGT1A3, UGT2A3, GSTO1, CYP39A1, FMO3, CYP21A2, PAPSS2, AKR7A2, NQO1, SULT1B1, CYP24A1, CYP7B1, CYP4V2, NNMT

Column: 41421_2022_416_MOESM4_ESM.xlsx-Hepatopathy_related_immunity-Unnamed_1
Caption: changes in RPS profiles for eight a priori representative candidate gene sets (Supplementary Data **S2**)  Supplementary data S2
Genes (64): IL1B, C5, EGR1, C8A, CSF1, VCAM1, C4A, TRAF6, APCS, CASP1, SAA2, XCL1, SAA1, IL1RAP, NLRP3, STAT2, NFKB1, CCL2, C9, ATF3, TGFB1, IL6, AGER, LIFR, LCN2, IL6R, CRP, IRAK2, TLR2, CXCL10, FGB, PLA1A, C1S, NFKBID, C3, MYD88, AHSG, C7, NFKB2, TAB2, ORM2, TRAF1, VNN1, IL1R1, TAC1, NLRP6, C2, IRF5, C8B, PTGS2, BIRC3, CD68, TXNIP, ICAM1, IRAK4, STAT3, SAA4, IRF7, TLR1, C6, TIRAP, CEBPB, CEBPD, CXCL9

Column: 41421_2022_416_MOESM3_ESM.xlsx-S-I-Gene_symbol
Caption: prognosis gradually increased after birth (11 genes; typically, ADH4) (Fig. 4b, c; Supplementary Fig. **S1**)  Supplementary data S1
Genes (32): ASPDH, RAB12, CYP1A2, DMGDH, STARD5, STBD1, PHYKPL, TTC36, UGT1A4, ADH4, GPD1, GPT, GYS2, SLC22A1, BBOX1, TAT, RAI14, ABCA8, SULT1B1, FMO3, ADH1B, ALDH8A1, LDHD, HSD11B1, HPD, CTH, CYP3A4, CYP4F3, GLS2, UGT1A3, GSTZ1, PEX11G

Column: 41421_2022_416_MOESM3_ESM.xlsx-S-II-Gene_symbol
Caption: prognosis gradually increased after birth (11 genes; typically, ADH4) (Fig. 4b, c; Supplementary Fig. **S1**)  Supplementary data S1
Genes (15): PLEKHA6, TRMT61B, COA7, MGME1, HNF4A, MSH3, ARNT, VSNL1, NGEF, ALS2, SCAP, IRS1, FRRS1, RAPH1, HNF1A

Column: 41421_2022_416_MOESM3_ESM.xlsx-S-III-Gene_symbol
Caption: prognosis gradually increased after birth (11 genes; typically, ADH4) (Fig. 4b, c; Supplementary Fig. **S1**)  Supplementary data S1
Genes (263): TNFAIP8, S100A4, ZAP70, DPCD, HDDC2, SPARC, TBXAS1, PSMB10, C1QA, CD3E, TBC1D10C, MICAL1, LUM, ICAM1, RCC2, IL16, STK3, SPECC1, IMPDH1, HLA-DQB1, PYCARD, CD74, RAVER1, AEBP1, GNG2, RNASEH2C, EVL, VWA1, MNDA, SYNPO2, CBFB, IQGAP1, PDP1, RGS10, PDLIM3, GIMAP4, STK10, PLXDC2, ANXA1, LCP2, PRKCB, STAT5A, VWA5A, CSK, FBLN2, ITGA4, SRC, PRELP, NRP1, C1QC, LCP1, PML, MFGE8, ARRB2, STK39, FGL2, PARP4, P4HA2, SOAT1, STK4, IKBKB, GNB4, PLEK, PFKP, HCK, VCAN, CTSC, FHL3, ARAP1, VAV1, PIK3CD, NADK, BST1, ASAP1, RAB31, DYNLT1, LSP1, FABP5, TPPP3, RELB, STXBP2, MCU, GOLM1, NCF2, ALOX5, FMNL1, MYO1G, LRCH4, CBL, SLC3A2, TPM2, ITGB5, HCLS1, THBS2, DGKA, EPB41L2, FAP, CD47, SH3BGRL3, TRAPPC4, ATP1B3, TRIM47, LTBP2, ITGAV, TES, TAGLN, PRKAR2B, TRIP10, MYO1E, ADPRH, DBN1, MYOF, SERPINB9, INPP5D, PIP4K2A, FHL2, PALLD, PAPSS1, PTPRE, CASP1, EFEMP1, RCN3, STAB1, ITGB2, POSTN, SLC25A24, MZB1, PARVG, ACSS1, LNPEP, CD48, ABRACL, VASP, FKBP9, PTPRJ, RAC2, ARHGAP25, BASP1, LTBP1, PTPN6, COL12A1, SCRN1, ITGAL, NGFR, LMCD1, GTF2F2, CRELD2, RASAL3, CD84, GIMAP1, FMOD, S100A11, RASSF2, FCER1G, EPB41L3, HK1, PRKCD, GNPDA2, PPP3CB, BLVRA, SLC12A2, ARHGAP30, SOD3, ITPR1, ARHGDIB, AACS, THBS1, ISG20, LYZ, MAP1B, STX7, LYN, ARHGEF2, PLEKHO2, PDLIM7, RAB22A, TMEM87B, FHOD1, MAPK13, SMARCA5, IL4I1, PTGIS, ACAP1, MARK2, NCEH1, PARP14, ENG, HLA-DRA, ARHGAP18, ELMO2, GRN, ANKRD44, TNC, TIA1, SAMHD1, CD180, THY1, NFKBIE, EMILIN1, LPXN, ALDH1A3, HK3, DAB2, LPCAT2, HABP2, MYO5A, CASP4, LGALS3BP, LXN, RBPJ, TCIRG1, SMARCC1, MYO1F, CNN2, DCN, ENTPD1, DOCK1, PCOLCE, CNN1, YBX3, RCSD1, TGFB1I1, FERMT3, QSOX1, SKAP2, IGFBP7, CACNA2D1, RAP2B, NRBP1, PLXND1, ASNS, DOK2, ADO, PTGS1, PYCR1, GIMAP5, NXN, CD163, GLIPR2, CD44, ASPN, MMP14, DOCK8, GMFG, CAPG, ENDOD1, CD200, FMNL2, IL18, DCLK1, C1QB, MLKL, RIN3, PLOD2, GPC1, LAMA2, PTK7, COL1A1, FNBP1, KCTD12, TUBB3, LMNB2, FRMD8

Column: 41421_2022_416_MOESM2_ESM.xlsx-Sheet1-Gene_symbol
Caption: [ko04932] exhibited significant expression changes between the two groups (Fig. 7e, f; Supplementary Data **S3**)  Supplementary data S3
Genes (126): IL6R, NFKB1, AKT2, UQCRC1, MLXIP, PRKAA1, COXFA4L2, PIK3CB, IL6, NDUFV1, NDUFV2, NDUFAB1, NR1H3, BAX, NDUFS4, TNF, NDUFA8, NDUFS8, INSR, UQCR10, FAS, PIK3R2, NDUFB6, UQCRQ, COX6B2, COX7A2, COX4I1, NDUFA5, NDUFA12, COX7A2L, GSK3A, PRKAG3, NDUFA3, COX5B, NDUFS5, PRKAG1, FOS, NDUFB8, PIK3CD, GSK3B, COX8A, ADIPOR2, COX7A1, EIF2AK3, CYP2E1, MAP3K11, NDUFC2, XBP1, SDHA, MAPK9, RXRA, NDUFV3, CYCS, TNFRSF1A, CXCL8, TGFB1, PKLR, COX4I2, RAC1, NDUFB5, MLX, BID, ADIPOR1, COXFA4, COX5A, IRS2, CYC1, ITCH, NDUFB2, AKT3, IKBKB, PRKAB2, SREBF1, NDUFA13, RELA, PIK3R3, NDUFS2, MAPK10, NDUFS3, UQCRC2, COX7C, NDUFA9, PPARA, BCL2L11, NDUFB9, NDUFS6, CASP7, PRKAG2, CDC42, MAPK8, IL1A, FASLG, NDUFS1, SDHD, COX6A1, SOCS3, PIK3R1, CASP3, NDUFA10, CEBPA, EIF2S1, SDHB, NDUFB10, UQCRFS1, ADIPOQ, NDUFB3, PRKAA2, PRKAB1, COX6A2, PIK3CA, NDUFB4, MAP3K5, SDHC, LEP, ATF4, NDUFA6, ERN1, LEPR, NDUFS7, IRS1, NDUFA2, NDUFB7, NDUFA11, INS, CASP8, MLXIPL
